Paper: PMC12402177
Gene lists read by software from the paper's tables and supplementary files (Rummagene). Names were converted to human gene symbols, whatever the organism studied; row order is not kept.

Column: 41431_2025_Article_1909.nxml-Table_1-Gene; 41431_2025_1909_MOESM3_ESM.xlsx-ST3-Supplementary_Table_3_Statistical_analysis_of_all_Loss-of-function_variants_NumVar_Number_of_variants_with_Loss-of-function_in_all_groups
Genes (6): ADAMTS19, GATA6, SMAD6, GATA4, ROBO4, NOTCH1

Column: 41431_2025_1909_MOESM4_ESM.xlsx-ST4-Supplementary_Table_4_Statistical_analysis_using_AlphaFold_and_AlphaMissense_for_predicting_deleterious_RVs
Genes (7): GATA5, GATA4, NOTCH1, ADAMTS19, GATA6, GEN1, ROBO4
